Paper: PMC8669025
Source: Rummagene, which extracts columns of genes from supplementary tables. Genes are given as human symbols even where the study used another organism, and not in the table's order.

Column: 41598_2021_3153_MOESM1_ESM.xlsx-Table_S8-Table_S8_Coffee_Consumption_Behavior_Loci_Associations_with_Coffee_and_Other_Traits_in_UKB_statistical_significance_P_0_002
Caption: effects of caffeine as determinants of the amount of these beverages consumed (Supplementary Table **S1**)  Supplementary Information 1
Genes (18): ABCG2, ADORA2A, AHR, AKAP6, ALDH2, BDNF, CYP1A2, CYP2A6, ENSA, FIBIN, GCKR, MC4R, MLXIPL, NRCAM, PDSS2, POR, SEC16B, TMEM18

Column: 41598_2021_3153_MOESM1_ESM.xlsx-Table_S8-Unnamed_63
Caption: effects of caffeine as determinants of the amount of these beverages consumed (Supplementary Table **S1**)  Supplementary Information 1
Genes (19): ABCG2, ADORA2A, AHR, AKAP6, ALDH2, BDNF, CYP1A2, CYP2A6, ENSA, FIBIN, GCKR, MC4R, MLXIPL, NRCAM, OR8U8, PDSS2, POR, SEC16B, TMEM18
